Source: Rummagene, which extracts columns of genes from supplementary tables. Genes are given as human symbols even where the study used another organism, and not in the table's order.

Genes (14): BMP2K, GAPDH, ALPL, SPARC, RUNX2, ITGA2, ITGB1, CCN2, ITGA6, ITGB3, ITGA5, TNFAIP6, DKK1, IBSP
Column: 12896_2015_219_MOESM5_ESM.docx-0-Gene

Paper: PMC4628389
